Paper: PMC12270484
Source: Rummagene, which extracts columns of genes from supplementary tables. Genes are given as human symbols even where the study used another organism, and not in the table's order.

Column: elife-105565.nxml-Author_response_table_1-Protein
Genes (19): ELK1, TCF4, ZBTB7A, MEIS1, MSX1, YY1, CEBPB, BARHL2, USF1, ALX4, FOXP3, NR2C2, POU3F1, MAX, SMAD3, GATA3, PDX1, HSF1, NR3C1

Column: elife-105565-fig2-figsupp6-data1.xlsx-Sheet1-Figure_2-figure_supplement_6-source_data_1; elife-105565-fig2-figsupp6-data2.xlsx-Sheet1-Figure_2-figure_supplement_6-source_data_2
Genes (20): HSF1, NR2C2, ZBTB7A, POU3F1, MAX, BARHL2, NR3C1, TCF4, CEBPB, FOXP3, SMAD3, ALX4, USF1, YY1, GATA3, MSX1, MEIS1, ID1, PDX1, ELK1
